Paper: PMC10851084
Source: Rummagene, which extracts columns of genes from supplementary tables. Genes are given as human symbols even where the study used another organism, and not in the table's order.

Column: CTM2-14-e1528-s001.docx-1-Gene
Genes (5): GSDMD NLRP3 FOXO4 GLUL SMAD3
